Paper: PMC7699912
Gene lists read by software from the paper's tables and supplementary files (Rummagene). Names were converted to human gene symbols, whatever the organism studied; row order is not kept.

Column: ijms-21-08790.nxml--Major_Targets
Caption: TLR activation is a critical element in initiating and amplifying inflammation after skin injury (**Table 1**)  Toll-like receptor (TLR)-mediated cytokine and chemokine expression in keratinocytesTLR1/TLR2TLR2/6TLR3TLR4TLR5TLR9
Genes (8): EMP1, IRAK1, LGR4, MAP3K5, RAN, SEMA7A, SHCBP1, TIMP3
